Paper: PMC13649585
Source: Rummagene, which extracts columns of genes from supplementary tables. Genes are given as human symbols even where the study used another organism, and not in the table's order.

Column: 41588_2026_2745_MOESM4_ESM.xlsx-4-Supplementary_Table_4_Group_3_ReprPC_signature_genes_related_to_Extended_Data_Fig_2d
Genes (362): AADACL3, ACAN, ADAM12, ADAM33, ADAMTS16, ADCY5, ADGRD2, ADRA1D, AFAP1L2, AIF1L, ANKRD62, ANTXRL, APOB, APP, ARHGEF7, ASPDH, ATCAY, ATP12A, ATP2B2, ATP2C2, BCL6B, BLK, BPI, BPIFB1, BSX, C10orf67, C18orf63, C1QL1, C1R, CA6, CACNA1A, CACNA1D, CACNA1H, CALN1, CAMK2N1, CARD11, CASQ1, CCDC122, CCDC136, CCDC61, CD160, CD164L2, CD6, CDH13, CDH4, CDH5, CDX1, CDX2, CEBPA, CELA2A, CELF5, CELSR1, CEMIP, CFAP100, CHAT, CHDH, CHL1, CHRNA2, CHST15, CLDN14, CLEC14A, CLRN3, CLVS2, CNDP1, CNPY1, COL13A1, COL22A1, COLEC12, CPT1A, CPXM2, CRABP1, CRACDL, CREG2, CRISPLD2, CSMD1, CTTNBP2, CYB5A, CYBRD1, CYTL1, DAGLA, DEFA1B, DEFA3, DEFA4, DEFB134, DEFB136, DHRS3, DHRS7C, DIO3, DIPK1C, DKKL1, DLK1, DLX4, DMRT3, DPP6, DRC11, DUSP4, EBF2, EDN1, EGFL7, ENTREP2, EPHA1, EPHB3, EPHX2, ETV5, EVC, EVC2, EVX1, F7, FAM131B, FAM131C, FAM167A, FAM170B, FAM181A, FBLIM1, FBLN7, FBXO7, FGF19, FGF2, FGF3, FGF9, FHAD1, FOXB1, FOXC2, FOXF1, FOXS1, FXYD2, FXYD6, FXYD6-FXYD2, G0S2, GAL, GAL3ST4, GAS1, GAS2L2, GATA5, GATA6, GDF10, GDF2, GFAP, GFRA2, GJA8, GJD4, GLP2R, GLYATL1, GLYATL2, GPR12, GPR26, GPR31, GPR45, GPR55, GREB1L, GRHL3, GRIN2C, GSG1L, GSX1, GTSF1, HAND2, HAO2, HAPLN3, HES1, HMX1, HPSE2, HSD17B2, HTRA4, IFNLR1, IGFBP1, IGFBP3, IGFBP4, IGSF5, IKZF1, IL15RA, IL16, IL17RB, IL22RA1, IRX1, IRX2, IRX4, ITGBL1, ITPR3, JAKMIP3, KAZN, KCNA1, KCNIP1, KCNJ12, KCNK18, KCNS3, KCTD1, KIAA1217, KIAA1755, KIF25, KLHL33, KNDC1, KRT31, KRT83, KRTAP1-4, KRTAP1-5, KRTAP5-10, LACC1, LAMC3, LBP, LDLRAD2, LEF1, LGALS12, LINGO4, LIPG, LITAF, LONRF2, LRRC10B, LRRC3B, LRRC4B, MARCO, MAST4, MEDAG, METTL21C, MINAR1, MMP14, MMP17, MMP28, MN1, MOS, MOXD1, MPHOSPH6, MRGPRF, MROH2A, MYOM2, NALCN, NDRG4, NEBL, NETO1, NEURL1, NEUROG3, NGFR, NKX1-2, NKX2-3, NKX2-8, NMNAT2, NOVA2, NRP1, NRXN2, NT5C1A, NXNL2, ODAD2, OTP, PALM2AKAP2, PAX1, PAX2, PAX3, PAX7, PAX9, PDE10A, PDGFRB, PDLIM2, PDPN, PDX1, PHACTR3, PID1, PIEZO2, PIK3C2B, PIK3CD, PITPNM3, PIWIL3, PKIG, PLEKHA2, PLEKHG1, PLXNC1, PMP22, POU2F3, PPP1R1A, PPP1R26, PRDM16, PRDM2, PRKACG, PROK1, PRR18, PRR5, RASGEF1A, RASGRF1, RASGRP2, RBM46, RCAN3, REV1, RFX8, RPS6KA2, RTL1, RUFY4, SALL3, SATB2, SAXO4, SCN2B, SCNN1G, SCTR, SEPTIN3, SERPINA10, SERPINA4, SERPINA5, SERPINA6, SFMBT2, SFRP1, SFRP2, SGSM1, SHANK1, SHD, SHISA2, SIM2, SLC15A3, SLC18A3, SLC19A3, SLC22A11, SLC22A3, SLC26A9, SLC2A14, SLC2A3, SLC32A1, SLC6A7, SNED1, SORBS1, SORCS3, SOX1, SP100, SP110, SPATA13, SPATA22, SPMIP5, ST8SIA5, STMND1, STON2, TAFA5, TBX5, TBXT, TCERG1L, TEAD2, TEKT3, TEX26, TEX36, TFAP2A, TGM2, THBS2, TMC3, TMEM121, TMEM273, TMEM51, TNFRSF10D, TNFRSF9, TOR2A, TOX2, TPBG, TPO, TRAPPC14, TRPM8, UBASH3B, UBXN10, UPK3A, UPP1, USH1G, UTF1, VSTM2B, VSTM4, WNT2, WNT7B, WSCD1, YAP1, ZNF365, ZP2
